Paper: PMC10724275 (part 2 of 2)
Gene lists read by software from the paper's tables and supplementary files (Rummagene). Names were converted to human gene symbols, whatever the organism studied; row order is not kept.

Column: 41467_2023_44130_MOESM3_ESM.xlsx-Supplementary_Data_1-Unnamed_11
Caption: expression we performed RNA-seq followed by gene set enrichment analysis (GSEA) on RD and JR**1**  Supplementary Data 1–2
Genes (2386): BTBD1, H2BC26, HAUS8, TMEM225B, TCN2, DAXX, TMEM106A, MGLL, CLIC4, ID2, TEP1, MRPS17, H2AC11, H4C9, FJX1, ARHGAP27, TCEAL3, YIPF3, LARGE2, DNPH1, TLCD3A, NTHL1, CLDN4, TRIM59, TMCO4, ATOH8, ORAI2, GUCY1A2, RNF145, QSOX2, CDC42EP4, TLCD1, RELB, HYKK, SPTSSA, KCNC4, OPRL1, CPT2, CNTNAP1, MCM8, LRRC57, FUBP1, ALPL, RPS6KA1, REC8, KIF20B, WDR54, FAAP24, TAF1A, DAB2IP, CIB1, CABYR, DEPDC1B, SH2D3C, SEMA3D, DHX58, TTC28, PRIM2, RFC3, PNP, CROT, ZNF711, TRIM22, COL18A1, H2AC1, H4C14, HLA-A, ATP11C, SCN3A, COL3A1, RECQL, H3C15, ZNF93, LAMTOR4, PLCD1, PPTC7, PPIE, HPRT1, TGFB1, CEBPD, FNDC4, CMC4, FDPS, PSMB10, RSAD1, SEPTIN8, AEBP1, SLC35E4, PYGB, MYLK2, NDC80, NDE1, EML3, APOL3, IRAK2, AGER, WDR90, BCL3, ERCC2, COMTD1, NR2F6, P3H2, RDH5, ATM, TPP1, GAGE2A, BEX3, CBFB, WDR55, RNF170, ADAP1, SH2D5, ARL4A, GALE, UBA7, MMP2, ATP5IF1, SGO2, BLTP3B, ARHGEF1, IFI27L1, CREG2, TRMT44, NFIX, GALNT15, RARRES2, FHL3, CDC20, SARDH, MMP17, MBP, MALT1, KIF9, GNS, OPA1, RGCC, COL6A1, CCL20, TINF2, CCDC85C, TGFB1I1, FXYD5, UTP11, PBX2, FBXW9, NOTCH2, H2AC17, PXYLP1, MEGF6, H2AC15, ANGPT2, SFI1, ROMO1, ISG20, GNPTG, LTBP2, SRGAP2B, CTNNB1, INAFM1, UGDH, B3GALNT1, ITGA9, TAF4B, TMEM63A, SLC22A5, IBA57, PNPLA3, PHKB, RHOQ, OSGEPL1, AMDHD2, NEK2, H2BC15, EMID1, CHM, KIF2C, PDLIM2, IFITM3, ZNF85, TACC1, KIF18A, NOM1, ZNF219, IQGAP1, ITPKA, GBP3, RILPL2, MKNK1, STARD8, USP48, NACAD, TBC1D32, UROD, ECI2, MIEN1, ACADVL, SPARCL1, GPC3, TRABD2A, KLF10, SLC35F6, PPIH, KISS1, H2BC1, SMARCA1, UPP1, RMDN1, BAG4, AHCYL1, ARAP3, ARHGAP11A, CTSL, PCDHAC2, NPIPA1, STRN3, DYNLT4, SECTM1, VMO1, FSD1, CCDC59, TP53I13, ANKRD52, DKK2, SYT11, SPOCK2, JUNB, RBBP7, CILP2, UNC119B, SERF2, B3GNT2, GNL3, CYP51A1, SLC46A3, AP1G2, SPAG5, NRGN, PKN3, URM1, H4C15, PPM1M, S1PR2, BLZF1, HUNK, LBX2, MB21D2, ESCO2, EBP, MR1, ISYNA1, TMEM63C, PCOLCE, LETM2, SYT17, NRARP, NOL3, ZDHHC24, CNRIP1, CBR3, GLS, TRPV2, SMIM1, NXPE3, STX10, DPP7, SPAG17, TONSL, SPART, H4C12, TSPAN6, DYNLT1, MRPL49, ENTREP3, JADE1, ATP8B2, ENTPD7, COL6A2, TM2D2, DHX40, HS2ST1, G0S2, NBEAL2, PTP4A3, DENND2B, TMBIM1, SERINC5, H3C2, EXOC4, KLF9, IFI27, POC1A, BATF3, H3C1, VSIG10, MYL9, NFKBIB, H2AC7, FBN2, DBF4B, NADSYN1, H2AC21, ADIPOR2, E2F5, RUMY2, ISCA1, MYL6B, ERI1, SLX1A, CHTF18, CPNE3, CENPE, PGM2L1, XRCC1, CRYAB, DPYD, VAMP3, RAI14, KCNJ15, DHRS4, HSPG2, TRIP6, RDH14, TMEM119, PRC1, HELZ2, TRMT2A, CHIC1, ANKHD1-EIF4EBP3, B3GNT9, DNAJB1, CLSTN3, GAS1, SLC16A4, SPCS3, TCTN1, CACNA1H, INTS8, PARP10, LURAP1L, P3H4, DAAM2, MCTS1, STK17A, MAN2B1, ZNF672, CNPY4, LOXL1, ASPHD2, BLVRA, BIRC5, MCL1, IMPDH2, BCAM, GSTA4, PLAUR, PITPNM1, KLF4, C2CD4C, BMP4, PGGHG, THBS3, ITPRIPL2, SHPK, LRP1, DCAF15, TMED5, CYB5R2, VRK2, CDCA5, DLC1, BLMH, ADGRA2, CHKB, DNAJC19, RCC2, PLXND1, UTP23, TMSB15A, RAD51, ID1, H2AC4, PLS3, CCL5, ABCD1, REEP3, LY6E, ERFE, WWC3, SPACA9, GLT8D1, SPRED1, ARHGAP45, POU2F2, HERC5, FBN1, SOCS3, TRNP1, RSAD2, PLPP1, NHERF2, MCHR1, OLFML1, KCTD15, POLR1F, CYP27A1, IFI30, IRF1, MUTYH, ADGRE2, QPCTL, IGF2BP3, ADAM15, PARP14, CYBRD1, SGSH, USE1, BTBD19, SPATA2L, RTCA, LAMA5, KAZN, MDFI, HSP90B1, EVA1A, FBXW5, CD9, CERS4, MED14, ITGB5, NUDT18, ASIC3, LRRC17, GAS2, EBI3, ENOPH1, DIMT1, H4C1, STEAP2, TRIM65, WWC1, IGFBP6, H1-1, COMMD6, SMTNL2, MINDY4, TDRD7, CCDC24, RAB13, TM7SF2, CSRP3, OSMR, CXCL3, RIGI, TRANK1, VDAC1, ANGPTL4, SUV39H2, IRAK3, MX2, HDHD3, NOP2, CSRP2, SUMF1, PSMB9, ARHGAP29, RPL36A, STAT6, WDR36, PAQR4, CRYZ, ANXA1, ZC3H7B, RPL36AL, FN1, NID1, FSTL3, FANK1, PMF1-BGLAP, UCHL1, MGST1, SRSF6, IFITM2, DNPEP, HMGCS1, PYGL, AURKA, CENPQ, IFNGR2, RAD54L, TXNDC15, SPATS2L, OSCAR, SAP30L, SLC38A4, PKIG, CLK2, SPIN4, H3C13, RAB11FIP2, FAHD2A, NPPC, ARHGEF25, NHP2, YY1, APOBEC3F, SLC35F2, TAFAZZIN, LHFPL2, MMP16, POTEF, PDP1, DTX4, SACK1B, SLC8B1, UQCC5, NUB1, STBD1, ASPM, TRIM5, METTL3, DNMT1, CCN2, TYMP, MFAP2, LGALS12, TMEM102, ABCB9, TNC, SBK2, METTL26, PCCB, APOBEC3G, SLC38A7, SGSM2, BBS4, PACS1, SMAD6, MBOAT7, POFUT1, ASL, SMO, EIF2D, WDR18, RGS17, CSTPP1, IFRD2, BTG3, LOC728392, PAPOLA, MPZL1, NYNRIN, RIN3, PNMA2, SDHB, CSRNP1, MCM10, CELSR1, ADPRS, DNM1, GNL3L, RNF175, TRIM56, LFNG, PLEKHB1, RP2, PLEKHG5, ACOX3, H2BC9, MOSPD3, RHOU, TRIL, RGL2, BUB1, LTBP4, SAT2, DARS1, PROCR, JMJD7, DHFR, NLGN2, DYNLT3, ATP2B4, CDK9, PYROXD2, PLK2, MARCKSL1, APOE, TZMP1, SMN2, THYN1, KATNA1, C2CD2, ADAMTS7, PRXL2A, CSNK1D, ZDHHC9, PRAC2, PRICKLE3, CCDC134, DNAJB14, WWOX, CDH11, NTN1, HSF4, FAM24B, PLCG2, RASGRF2, SSC5D, MTFR2, HRH2, NBR1, PFKL, LMAN2, SPTLC2, NASP, DNMT3B, SMAD7, PARVB, TMEM179B, LIMCH1, TIMM17A, H3C6, ITGA7, ZFYVE21, CPZ, H2BC17, SLC29A2, TIRAP, RHPN2, ESPL1, NUAK2, KBTBD6, TIPE1, ZNF699, RPL27A, FKBP11, ABHD14B, HASPIN, IRF7, VWA1, SNRPD3, ZFYVE19, SARAF, GAGE12F, PIR, BBX, COL5A3, FPGS, CDCA3, SCD5, SAT1, MFAP4, HLA-E, SCAMP1, SUCLG2, SREBF1, RPUSD3, SPCS1, ATF3, HMBS, CYTH3, ZDHHC13, H3C8, APOL2, LDLR, NCAPG2, TRAF3, EPSTI1, USB1, FAM120AOS, NFKBIZ, GDE1, HAGH, TEK, HOXB6, EMB, SCOC, ZC3HAV1, NPTX2, CST3, H2BC6, RAB23, ISG15, CHMP4A, FAM86B1, RNPEP, IREB2, GSTK1, ASPNAT, VPS16, PLEKHA2, CEP72, ENKD1, CHUK, HSPH1, EPHX1, SNAPC3, VBP1, FGF2, LARP6, PELI1, RIPK2, TRAF5, RSRP1, RAB8B, KAZALD1, NPAS2, CPXM1, HSBP1, H4C2, ATP5MC1, FKBP14, STIL, MAP3K20, MRPS7, CKS2, AP1S3, HMGN3, GPER1, KDSR, SPAG4, LEPROT, FBXO41, GINM1, COL5A2, ELOVL3, CD46, AASS, FDXR, SLC12A7, CSF1, E2F1, CYBC1, PROCA1, KANK2, ADPGK, CPT1C, SPDYE3, PLAAT4, HSD11B1L, MKI67, NUDCD1, IFT20, GLYCTK, SLC23A2, KRT75, TENT5B, ADAT1, TVP23C, HINT2, ACAA2, SLC50A1, SHANK3, OXER1, G6PD, SOX18, NCAPH, SHC4, ORC6, RFX5, FNDC11, MPP7, H2AC18, ITGA3, PLXDC1, PSMA3, TOMM5, DYNC2I1, ACOT1, TTF2, HEYL, SPAG9, FOXM1, RPE, RHEBL1, PCYT2, MISO1, HLA-DMA, SMIM10L1, DDX60, RNF144A, KTN1, LIF, GLI2, SMC2, LRR1, SSB, GATA2, IL27RA, IER3, MAPK15, KCNAB3, HAUS1, CHRNA5, PGAP2, DLG3, ZC3H7A, ENTR1, EPS8L1, COL5A1, DDAH1, CLPB, IDI1, NOTCH3, EFEMP2, PABIR2, ESD, RAET1L, NRP2, NCK1, MRI1, SDC2, CFAP184, ADORA2B, CMC1, MBLAC2, GBP1, ANKRD1, PXDC1, ZFP36L1, MFN1, DAPL1, LRRC32, GTPBP4, COA1, NAA15, TRAIP, ANXA7, GADD45B, HIC1, PHF6, SERAC1, MPV17, SLC39A13, SOX7, B9D1, DNAAF19, PLTP, TK1, SULF1, ARSI, DGKA, YIF1A, SLC12A2, PI16, GPBAR1, LRRC8D, H2BC14, TNF, BOC, PTGDS, TRIOBP, ATP2A3, OMP, ZFP36, EFHD1, GINS3, HLA-F, COL9A2, SGMS2, HSCB, CRIP2, CGNL1, NPR2, TNFRSF25, SPOP, HEATR5A, PLEKHG4, ANPEP, EPN2, KIAA0930, CYREN, CNOT6, MED10, OLFML2B, H2BC13, RNF13, YIPF6, POMT2, RCCD1, HIF1A, ACAT2, REEP4, COL15A1, DSE, DOK1, ARL4D, RNF207, MED11, PITX3, H3C10, BICC1, DBT, IKBIP, DHRS11, SYNGR3, MCAM, RIMOC1, CLTCL1, MROH6, FHIP2A, REX1BD, STRA6, MIS18BP1, JSRP1, CDC25B, KIF5C, H1-3, CYBA, FLVCR1, SLC67A1, TTC32, CBR4, GSTM4, H3C4, DHPS, PPIF, IDUA, HBP1, KIF11, WIPI1, HMMR, FADD, VCAN, ZBED1, RTEL1, CDAN1, RGS3, FAM131B, IGFBP2, LIMD2, SAMD11, CNDP2, TAMALIN, ELF1, ZNF724, TNS2, STAT1, SLC2A13, CREB3L4, TMEM245, SGSM3, ALDOC, NOL7, OAS2, IL11RA, GTSE1, S100A6, GABPA, ALDH3B1, DEGS1, IL4I1, TUBGCP3, DNAAF5, LRRC49, CNOT1, PATZ1, NHSL3, AP4M1, CHST14, TRNT1, CTXN1, STYX, COL4A2, BOLA2, ZNF619, PAOX, MROH1, ACOT11, PRKCSH, NEIL1, HAUS7, SYNGR1, HBEGF, MGST2, TUBB2B, MYMX, PRKAG1, FZD4, CARD10, S100A4, SMS, NPDC1, FLT1, TESC, SLC66A1, TIMELESS, SOCS2, USP46, TMEM41B, CIT, NUP35, SH3BP1, SPDL1, NECAP2, CUTA, MMP14, RHPN1, SIAE, RGS19, HFE, DIRAS3, PRKCD, SNRPE, PLK1, WNT3, LRP10, SOD2, SNX24, FAM89A, DTX3L, RNASEH2A, CD164, PDGFRL, IFFO2, FAIM2, PHLDB1, MMP23B, CCL2, DPY19L1, MAPRE2, MTG1, HES4, DUT, HLA-C, TOMM6, SLC2A10, UACA, IFT56, SLIT2, DENND10, RECQL4, HMG20B, ST3GAL4, H2AX, VANGL1, XXYLT1, COX4I1, NOTCH2NLA, MSMO1, QTRT2, MID1IP1, C3, MCRIP2, CELSR2, NHSL2, SIGIRR, CXCL1, TRAF2, ETNK2, ME2, INCENP, NAAA, YDJC, PAQR7, SMPD2, CXXC4, KCND1, ACOX1, DUSP1, FAM20C, RAB3D, JMJD8, B4GALT1, STX6, WDR4, GPR108, TMEM219, GCA, STK17B, PSD, LITAF, P2RX4, GAGE12J, IFI44L, TGFBI, VMA21, ALG8, GSDME, OIP5, VCP, FBLN2, MSRB3, LACTB2, MTUS1, PIH1D1, ZNF486, COMMD2, JTB, RFNG, C1QTNF5, CRYBG1, SEC22B, RLIM, NAGA, FIBP, MYBL2, ZNF688, TMEM70, MRC2, ATP5F1D, OAS1, ETHE1, ITPRIPL1, LSM5, NUSAP1, SSBP4, ACADS, PIGX, PDLIM7, IL11, GPAA1, MIPEP, FECH, PFAS, TAP1, SCARA3, OBSL1, SCCPDH, MAP3K12, CITED1, PFKP, PMEL, TAPT1, MGMT, SHISA4, RDX, LEFTY2, SNAI1, MLEC, CYB5B, MAFK, EDEM1, AK6, GLE1, NQO1, IFT43, GTPBP3, CASTOR1, TOR1AIP2, LSM4, GJC1, STMN4, LRIG3, WDR62, ME1, TMEM141, STING1, SIKE1, OSBPL1A, GAA, ABCC5, ASB5, RCAN1, NEDD9, IFI44, MRPS25, ENG, FANCI, PIP5KL1, SHMT1, TRPV4, PDZD11, GREM1, MYBPC2, TMEM185B, SPOCD1, TYMS, HES7, ASAP3, CDCA7L, HGH1, ASMTL, DDAH2, L1CAM, FKRP, BCL6, CD151, ABCB6, PALM, USP18, ATXN10, UCN2, GCH1, ST6GALNAC3, SQOR, SLC38A10, TRAPPC6A, MEST, NFATC1, NUDT15, CCN1, CLCC1, DHX37, IVD, CD82, AZIN1, ASDURF, TNFRSF12A, CRTAP, RIBC2, ERLIN1, CLU, IFI6, DKC1, EBF4, MMGT1, XPC, ZC3HAV1L, LPIN2, ERCC6L, RANBP3L, ACOT2, SNAP23, SOWAHC, FANCG, PTGIR, PLEKHH2, SOX4, SLC6A15, NSL1, CNIH2, RSRC1, AGAP2, CHCHD10, MFF, PPHLN1, TIE1, TRPV1, KIF23, EGR1, RAB4B, ABHD12, MYO1C, LGR4, SH3BGRL, SH3BP2, PPM1N, RRM2, KCNK5, DERA, APEH, TNFRSF1B, GJA1, LY96, VGLL3, SLC6A8, FMR1, TXNDC16, CLMP, MPP2, TSSK3, PHTF1, TROAP, THEMIS2, GSTZ1, NPM3, HAAO, CCND2, LCNL1, PSMC5, MPG, HAUS2, CNN3, SCARF2, DYNC2I2, ISG20L2, NT5DC3, USP38, SHKBP1, H2BC7, PSME3, CPT1A, PALLD, INAVA, COL12A1, PARP12, H2AJ, MIS18A, ZNF90, CENPI, ATP13A2, TCP11L1, GAGE10, MOB1A, PXK, RMI2, DDIAS, DHCR24, MEX3C, LSM11, TFE3, POLD4, MAPKAPK3, NME7, DCAF7, SCD, SELENOF, CDC6, ZFHX3, PET100, GALK1, ALDH3A2, NPLOC4, LRRC3, ANKRD39, TNFRSF8, MAGT1, GSKIP, MSN, SBNO2, LRRFIP2, PLAGL1, DOK4, NME4, ATL3, TMEM256, TMEM59L, FAM111A, IARS2, H4C11, TNFRSF14, LONP1, NCOA7, PLA2G3, NRBP1, SPC24, ENAH, MICAL1, TOM1L1, SAMD5, TFRC, IGFBP4, LGR5, TPCN1, SNCG, TRADD, APOC1, IFI27L2, BDKRB1, SORBS3, CNTN1, FGFBP3, FTL, RNF31, IFNL1, H2BC3, TAPBPL, AP1S2, SAMTOR, TMEM239, TMBIM4, ZFPM2, GAREM2, TMEM243, RAB24, FASN, KIF15, TMEM263, RND3, TYSND1, IFI35, QTRT1, IRF9, NDN, SPHK1, UNC45A, SQLE, SMC4, C12orf76, RPUSD2, BHLHE40, SDC1, LZTS3, L3HYPDH, GLRX3, IFIH1, MFSD1, GMPPB, GNG12, TNFAIP6, HKDC1, CDK2, MLKL, CEACAM1, C1RL, ATP8B3, PVALB, GYG2, FAH, BRCA1, KNTC1, LPCAT3, GFPT2, UBLCP1, OVOL3, SRPX, CYP1B1, SCHIP1, ABCD4, PIM1, MGAT1, BASP1, LRRC4, SERPINE1, PPM1K, PPP1R21, EPDR1, LRPAP1, TLN2, GMPR2, PTEN, POLD2, PDSS2, NEDD8, GBGT1, GANAB, SOX9, PRXL2B, CSRP1, MASTL, EVA1B, BCL7C, FTSJ3, LDAF1, ALX3, MAP9, H2AC14, ITPRIP, CTNNA1, CYB561A3, SAMD9, HIVEP3, PNKD, TPPP3, EPOR, MAP3K9, ZFP36L2, SELENOM, PDP2, ZNF584, MVB12A, DCP1B, ASPHD1, TMEM255A, ADAMTSL4, RABAC1, ADAMTS12, MAFF, SLC27A1, IKBKE, BAG3, ROBO4, IRF3, FADS1, H4C13, RHNO1, SARS2, SEMA4G, SRPX2, TMEM147, LOC102724159, PRICKLE4, GPR75-ASB3, HEY1, YEATS4, MDM2, MCOLN1, COMT, CHEK2, DNASE2, RAB42, PKD2, SBDS, MCM4, GSDMD, GNG8, DEPDC1, PLEKHN1, LIPA, ACLY, PAWR, PAPPA, CADM4, GASK1B, GBX2, SLC25A1, PRR11, GPX3, SOAT1, PIGN, H2BC11, RARG, FMNL1, TMEM87B, NKIRAS1, BID, GCLM, ALKBH6, GUSB, COL4A1, HRH1, CXCL12, AIDA, PPOX, NAT14, EPB41L2, MTX1, NPY, FANCD2, SMIM14, FMNL3, SKIL, PPM1J, PCLAF, IFT80, PACSIN3, CMTM8, SHFL, DNAJB9, LLGL1, POGLUT3, FADS2, ADAMTS1, RASSF5, IL7R, SERBP1, NEK8, TRIP10, PIK3CD, HELLS, H4C8, DZIP1L, SPAG16, TACC3, NFKB2, IFT57, LDHB, MIF4GD, DSCC1, METAP2, ID3, GINS1, ELOVL6, RUMY1, KIF7, ARL1, TRIM23, FAM114A1, NKAIN4, FERMT2, C1QL4, PRR5L, ERRFI1, MDH1, HAUS4, SH3GLB2, TYW3, NECTIN2, CTAG1B, CD44, GALNT12, PTGIS, HPCAL4, MFSD12, PRRX2, BST2, ATAD3A, SPATA20, NDST1, KCNJ3, VEGFB, DPYSL2, CMPK1, CENPA, MYO5A, PHF19, APOBEC3C, PIEZO1, H2AC13, ADA, ORAI3, PGF, UBE2L6, DARS2, FOXRED1, HIP1R, FAM156B, PRAC1, SERPINF1, CENPM, NNMT, MTBP, TMEM14A, TMEM167A, COMMD8, MLLT11, TCIRG1, H2BC10, FOXS1, SAPCD2, PALM3, HOXC11, MSRB1, PASK, HRCT1, GLA, SAMD9L, ATP9A, TMX2, CYRIB, EFNA1, LOXL4, SDHAF2, XBP1, TRIB1, H2BC18, EFNB3, MAN2C1, TST, LRRC59, CPD, SLC35D4, AHSA1, C1QTNF6, LGMN, FCGRT, PTCD2, WNT5B, CSE1L, TIMMDC1, CRAT, FKBP3, CFAP300, EIF1AX, SLC39A1, LRIG1, KREMEN1, NUCLEOLIN, MCM5, ATAD5, SGK1, S100A3, C1orf54, ATP13A1, AXL, FUZ, SLC45A1, RAB39A, ENC1, DTL, BDKRB2, CTHRC1, FKBP8, ZNF689, A4GALT, TENM3, MDP1, ALAD, DUS4L-BCAP29, CTSS, C1orf52, FGFR4, HSD17B12, COMMD3-BMI1, STX2, PLCXD1, HOXA3, SMIM29, GSR, BLOC1S1, PLXNC1, FAM86B2, HES1, CPNE1, NKX6-3, DAB2, SEPTIN7, SS18L2, IGBP1, SCARB1, TSPYL2, PMAIP1, PCYOX1, UCP2, ROBO3, SDF2L1, SH2B3, IMMP2L, LIG1, CENPS, IGDCC4, NAP1L3, ZRANB2, CYP2W1, H2AC16, H3C3, DENND3, ARHGEF40, ADCY2, UBA6, TEDC1, H3C11, SCARA5, FBXO2, SLC16A5, HOXB2, RPS6KC1, DCHS1, CDC25C, BABAM1, LTB4R, EIF5, JAG1, HEXD, PKMYT1, SP8, CYB5D1, SEMA3B, RBP7, MBTPS1, IFIT5, MVD, SULT1A3, CDCA2, HERC6, CENPH, NSDHL, POLD1, ACTR1B, CERCAM, GMFB, GLUL, RTF1, KLHL36, ARMC9, TSPO, MIA3, ACAP2, ANLN, PAPSS2, RAB21, CDCA8, UNC50, LOXL2, PARP9, TLL2, SCRN2, PTPRN, NAV2, PRMT3, EMP1, G6PC3, NUDT1, FBXL15, WLS, RAB31, DGKQ, SRGAP2C, ZFYVE27, H2AC20, NLE1, ZCCHC9, BUB1B, CEP41, SLC35G2, C1orf53, FSTL1, PAX7, H1-5, TMEM60, LSM3, VEGFC, PSMD14, TPMT, PGA4, BCKDK, ZNRF2, HS6ST2, WWTR1, NDRG4, CPNE7, IRAK4, CCP110, PRELID3B, LOC102723407, PPP1R3D, APOL1, TRIM47, BTN3A3, SIPA1, COQ2, TMEM231, ASB2, HOXC12, RFXANK, FOSB, RASSF7, KYAT3, IL15RA, TRIAP1, CCT2, MTX3, GART, HOXA11, CLSPN, RASL10B, TBC1D2B, UBL7, SHC1, AGRN, DDX1, PTRH1, MYO19, ECHDC1, OAS3, CHAF1B, LGALS3BP, NUP155, GGH, EGFL7, SAR1A, ABHD14A, COPG2, GAS2L3, TANC1, RHOF, RHBDF2, MOV10, ETS1, POLE2, TREX1, NXN, TMEM88, EDN3, CYSTM1, ADCY7, PSME4, ODF2, PLK4, HAUS5, LMCD1, TWF2, RNF213, KBTBD2, THY1, PTGER2, INPP5A, NUDT22, RGS8, UNKL, COCH, DCP1A, GGT5, ACSS2, HSD3B7, TMOD3, CDC42EP5, ZWINT, ZC3H12A, ADCK5, DGAT1, CLPSL2, CISD3, PLSCR1, FANCB, MVP, MREG, DHRS1, KREMEN2, ACAD11, GMIP, PLAT, CSAG3, BLOC1S3, LTBP3, NQO2, PXMP2, DISC1, PAK2, SOD1, NR4A2, C8orf34, TICRR, IFIT1, HLA-B, TMEM97, H2AC8, MRM1, TTC38, COL2A1, ZNF100, IFIT2, IFIT3, GABRB3, CEBPA, GPR137B, TPX2, AAAS, ABCB8, TDRKH, HMGN2, U2AF1L4, MAGED4, HACL2, H2AC25, CEP68, KCNQ4, TOP2A, PLPP2, TMEM135, COL1A1, TRIM26, TNFSF9, MTPN, NSMF, LRFN1, TTC31, LAMA4, MATN2, PLEKHF1, ZBTB32, CCDC57, RAD18, LPCAT1, PCGF5, ACVRL1, GLIPR2, FAIM, MAN1C1, IMPA2, DKK3, MAP4K4, HROB, ANKLE2, CCR10, SPP1, CDC26, RGS10, TCEAL1, UBE2C, IQGAP3, THG1L, H1-2, LRP5, IGSF9, RBCK1, STAG2, KIF22, MDK, HOXB5, ACTMAP, SGO1, POLD3, TNFSF4, IL10RB, CRIM1, VPS9D1, COL7A1, FHOD1, ARHGAP19, HEG1, EMP3, RNF135, CHMP1B, H2AC12, DENND5A, PPP2R5D, UNK, PHYH, TENT5A, MSI1, RCN3, CCNB1, RBMS1, ATP10A, SLC16A3, NFATC2, LENG1, ZNF668, NNT, CMPK2, KCNMB4, HMGN4, HMGB3, CD81, RILP, STAT2, PSMB8, PTGES, DNAJC18, LAMB2, SGPP1, C1GALT1, NUPR1, AURKB, ABHD3, ANO8, PEX39, BBS1, TMEM51, SERP1, HTRA1, MYH14, CXCR4, IL32, RRP7A, NUCKS1, SAMHD1, WNT2B, PRSS23, SKP2, CXCL8, ACY1, RTL6, GCC2, NFIC, CFD, EGFLAM, DLGAP5, G2E3, STEAP1, QARS1, DBI, POP5, DDOST, NAT1, SMAGP, TERF1, HEXB, SUMO3, NCF2, HMGCR, OXCT1, ANKLE1, ARPIN, STOM, XRCC3, DRAM1, RCC1L, CDC50A, BLACAT1, CARNMT1, SCAMP4, MYO1E, SLC49A4, SCN9A, RBM14-RBM4, ITGB3, TNFRSF6B, H1-4, FGGY, SERPING1, CENPT, CITED4, NRSN2, SYNM, VAMP5, TMEM217, HIBADH, DCXR, LDLRAD2, IGSF8, RECK, CBR1, NPHP4, ECH1, CDK1, DHX32, FTSJ1, ENOSF1, PNMA1, CLINT1, TAGLN2, OGDHL, COL6A3, SPCS2, TAPBP, SRI, ARMCX2, PERP, COPZ2, IMP4, PROM1, AFAP1, PLD2, CKS1B, SPARC, RABL2B, CNP, MPST, KLHDC7B, PPA2, NME3, NMI, DMD, B2M, PPP4R4, RBL2, PARPBP, FKBP1B, TIMP3, BZW2, IL6, CHRNA9, IER2, TASOR, ANAPC15, PLPP5, ARHGAP15, PRELID3A, AGTRAP, RBP1, AARS2, ST6GALNAC4, NFKBIA, PSME1, UBL3, RGS20, CAST, RTN1, LRRC4B, MIIP, RBP5, DDR2, RFK, SNRPA1, TNFRSF21, ME3, RNF34, RIN1, MRPS28, FBXO27, SMOX, FBLN1, TMEM160, PLEKHG2, TMEM62, TYRO3, ZDHHC2, FAM153A, MISP, TMEM165, CENPW, DENND11, PNRC2, CDA, AIFM2, REEP6, FNDC3A, RFFL, FRMD6, RPP25L, SLC2A6, GALNS, KIF14, C1orf174, SEC14L2, HOXA10, ALDH16A1, CDK10, FCHSD1, SV2A, TMCO6, RNF141, ADGRG1, DYRK3, HAUS6, RNASEH2B, IKBKB, ZNF730, OCEL1, PHC1, SLC25A32, LOXL3, APIP, ASH2L, NT5M, PLBD1, MGAT2, CPA4, CEP55, CCT6A, PIK3R1, RASGRP2, AKR7A2, H3C7, LAMB1, RANGAP1, EGR3, TRIP13, MYOF, APRT, MELTF, LYSMD2, H4C5, FMC1-LUC7L2, TBKBP1, SEPTIN6, FAM107B, D2HGDH, PODNL1, DIXDC1, YWHAE, PSRC1, ACTRT3, PIF1, MSX2, GORASP1, FKBP10, NOCT, ACSF3, CHPT1, APOBEC3B, DDX39A, CNOT11, LIN9, ERO1A, SEPTIN10, PPEF1, PODXL, STK11IP, WDR11, NBL1, H4C3, TM9SF3, TMEM134, LHFPL6, DECR2, CCNG1, MAD2L1, FANCL, EFR3B, CCSAP, OASL, GSTP1, ANTXR1, PCED1A, CDK2AP2, SHMT2, MPDU1, MRGPRF, CAV1, IFITM1, PRKCQ, FLOT1, RASL10A, SRRD, STARD4, HOXA7, FYTTD1, SRSF5, SIL1, SMYD2, VANGL2, C1QL1, ITM2C, ERCC8, TMA16, H2BC8, TNFAIP2, SHC2, ZBTB33, PAFAH1B2, RANGRF, OSBPL10, ICAM1, CAPZB, TIMM8B, KCTD11, P3H3, CNIH4, VWCE, MEIS3, CH25H, LMF2, C12orf75, KLHDC8B, ZNF738, NDRG2, H2BC12, TOE1, OLFML2A, SEMA4B, SACK1D, CMAS, COQ8B, RTKN, PCYT1B, TCEAL4, APOL6, SLC75A1, RAB33B, SELENON, MRPL24, CXCL2, GLT8D2, HTRA3, PGA5, SKAP2, FGFR1, ARAP1, SLC39A4, PPP1R35, TXN, TGFBR1, EDEM2, TCEA2, BCAP29, SSH3, BANF1, B3GALNT2, GINS4, NDOR1, BBS2, LYPD6B, ADAM9, SLC30A6, IL6ST, ARL6IP4, LENG9, ABHD11, TENT2, IL12A, FDFT1, C1orf35, PTPN14, TGFBR3, CCNDBP1, DHCR7, TTK, TKT, MMAB, DNASE1L1, KCNN3, FOS, MELK, FIZ1, ANGPTL2, ELK3, POLR2G, PLEKHA4, TIMP1, B4GALNT4, TAF1, ACER3, PHB2, EDNRA, FBXL8, ITGB1, USP5, CCND1, PSMC3IP, ARRDC2, H3C12, LRRC20, TMEM91, PTGER4, BOLA2B, GRB10, KIF20A, SUMF2, RASSF8, GFUS, LRRC8E, KIF18B, MOSMO, MICALL2, CTNNAL1, C3AR1, ZCCHC24, H4C4, HSD17B7, PLCB3, ARPC1B, RPL34, APBB1, WEE1, CA11, POC1B, CAPZA1, CDC45, CXCL16, VCL, GLTP, FUOM

Column: 41467_2023_44130_MOESM3_ESM.xlsx-Supplementary_Data_2-Unnamed_5
Caption: expression we performed RNA-seq followed by gene set enrichment analysis (GSEA) on RD and JR**1**  Supplementary Data 1–2
Genes (10): LDB2, BMI1, CCN4, ID1, CCNB1, E2F4, EGR1, LAMA1, MARCKS, CDC25B

Column: 41467_2023_44130_MOESM3_ESM.xlsx-Supplementary_Data_2-Unnamed_10
Caption: expression we performed RNA-seq followed by gene set enrichment analysis (GSEA) on RD and JR**1**  Supplementary Data 1–2
Genes (120): FASTKD5, GRWD1, GHR, PPP2R1B, FKBP11, COPRS, RNF4, TXNDC9, TCEAL9, GAS2, ACAT2, DTYMK, SH3D19, RCN1, TBC1D15, CRTAP, LIG3, ITGB1, PRPSAP1, SMAD2, RCL1, ERCC5, SRSF6, KCNAB3, PACRGL, ZNF639, RNFT1, ARCN1, ARIH1, ACADM, PEX7, RNF145, NUP35, MRPS2, MRPS10, SRSF3, JAGN1, PSMD11, ZC3H14, CENPC, GFER, RNF138, STAM, LAPTM4B, CTTN, SEC23A, PLS3, FYRD1, ROCK2, INTS5, XPOT, UTP20, YWHAB, MRPL17, SMARCAD1, PPP1R2, BLZF1, TRIP6, USP9X, TOM1L1, FCF1, MDFI, DCTPP1, EIF4G2, XPO1, SOCS2, PLA2G6, TGIF2, LSM2, TGS1, CDK2AP1, PDCD2, FKBP9, GNL2, ALDH7A1, TJP1, SNX12, FASTKD4, IARS2, COPS4, TXNRD1, CTBP2, MPDU1, FBXO8, EIF3J, ZFX, TARS2, SMAD1, GLO1, PPA1, UPP1, SUCLG2, GCLM, LAS1L, PIGX, LRRC58, ADAM9, GCSH, CCND1, YAP1, FHL1, NOP58, CPXM1, DNAJB6, PKD2, RSRC2, MRPL34, KIF2A, UBE2T, ELOVL6, MPHOSPH10, BPNT2, WDR55, GCAT, COPS7A, SAPCD1, STXBP3, SLC7A6, WDR43, YWHAH
